Gene lists read by software from the paper's tables and supplementary files (Rummagene). Names were converted to human gene symbols, whatever the organism studied; row order is not kept.

Genes (11): CCR2 CCR4 CCR6 CD14 CD4 CD70 CD86 CD8A IL3RA ITGAE NCAM1
Column: ppat.1006462.s005.docx-0-Antigen
Caption: by adding FcR blocking reagent (Miltenyi Biotec) followed by surface staining with conjugated Abs (**S5 Table**)  Antibodies.(DOCX)  Click here for additional data file

Paper: PMC5498053
